Paper: PMC8437976
Source: Rummagene, which extracts columns of genes from supplementary tables. Genes are given as human symbols even where the study used another organism, and not in the table's order.

Column: 41416_2021_1470_MOESM2_ESM.xls-List_of_MAF_in_SNP_Rectum-Hugo_Symbol
Caption: Dataset 1
Genes (2484): SPART, KANSL1, PDZRN4, RNF24, LRRC69, TRPA1, UBE2O, SMAD3, ZSWIM3, EXOC3L2, DOCK2, SIN3A, SLC25A30, IL17RC, ZXDC, PARN, ASAP1, SLC33A1, CFH, PFKFB2, COL3A1, ZNF622, ITGA9, EEF1AKMT1, PRPF31, GPRIN3, TAS2R14, MTHFS, PIK3C2G, PRSS12, TATDN2, FLNA, ATP2A3, ZNF713, TRPM1, TCERG1L, ASTN1, TARS1, ZNF33A, JHY, ERBB3, MYOM2, FERD3L, METTL24, SLCO1B1, PLS3, MATN2, MCC, ANKFN1, MMP19, BLM, EVPL, NR3C2, GPATCH1, ZNF462, PTPN11, CHRNA6, CSMD1, RB1CC1, TBC1D9B, REG1A, PRSS54, PCCA, SPIRE2, CLNK, PGR, ICA1, HS1BP3, IKBKG, ZNF169, PCDHA12, ZNFX1, WDPCP, FBXO21, RAD21, MTNR1B, DENND4B, ASB10, AIRIM, ARHGEF5, CHST3, IRAG2, CCDC86, WDR25, CEACAM1, USP54, FCRL1, CDH19, IBSP, SEMA4B, PLPPR5, ROCK1, SLC39A12, RAB5A, IRF1, PTPRA, ZNF582, GALP, KDM5A, ZNF211, NOS3, MTSS1, NLRP10, MTCL3, LILRB5, PGAP3, ZNF500, HBP1, PCDHB12, ATP2B1, OGDH, OLIG3, MINAR1, FAM193A, HIVEP3, SIPA1, CDH9, CPXM1, CALN1, FKBP14, SPATA13, TF, BSCL2, DGKB, RASD2, TOR1AIP2, TRPC6, ITPRIPL1, SREK1IP1, KIT, ROS1, IQCJ, GPR19, MYO5A, CNTN3, GPR157, KANSL3, SLAIN2, TMEM87B, XIRP2, SLITRK6, KCND2, ACSM2A, PCDHAC2, PRR19, NEXN, GIMAP8, EPG5, MRPL15, ACSL3, FGD2, ABCC11, ADCY2, F13B, ABCC1, IL9R, OR5M8, CES5A, SNX15, NES, ASPM, EVI5, ABCC6, ZNF280C, ATRX, UBAP2L, SACS, MED13, JMJD6, CELSR1, TSPYL5, ZNF318, OLA1, KCNN1, FSCB, FNDC8, FUT9, NSUN2, GABRG2, PPFIA1, ANGEL2, GABPA, ZNF415, DCAF12L2, MAP2K1, OTX2, NFATC2, UMOD, KCNA5, DLC1, ENPEP, MYO7A, PSG3, NPR2, SHISA6, BIRC3, GYS2, COL12A1, WIPI2, TERF2, COL5A1, EIF3K, TSLIG3C, PSTPIP1, APC, SYTL4, ZNF574, PRR32, KIF16B, ZNF385B, CEP152, OR5AP2, P2RY10, EXOC8, CERS6, AIMP2, LIMA1, RBBP8NL, BEX3, FOS, PDE3B, SMAD4, TBCK, RYR3, GNAS, BFSP2, DAB2IP, NFIL3, ZNF98, SOHLH2, POLR2H, RUNX3, DUOX1, RGMA, HDAC9, GREB1, UBE3B, DNAJC24, CGA, SUCLA2, SYNE1, MAGEC2, CYLC1, NRXN3, C8B, SNTG2, DDHD2, USH2A, LPIN3, PCDHA7, PDE10A, RSAD2, KIF18B, CFAP47, SLC18A3, CLTCL1, CAPZA3, PCDHB2, KCTD4, DTD1, ZNF544, DYTN, ALLC, SLC30A2, OR3A2, OPRK1, PAPSS1, FOXP1, DST, BRPF1, CNTNAP3, PCDHGA9, ELK3, KIAA0825, OR5A2, OR4D9, TRMT11, NHP2, TIGAR, CYP11B1, ZBED8L, SPECC1, TMCO4, CCDC178, OR51B6, GRB7, USP31, PHF3, MMRN2, EHD3, CCDC57, SLITRK4, PLA2G5, ZNF607, PTPN3, STAC2, FOXL1, SGSH, FARP1, GALNS, KCNC4, L1CAM, KHDC1L, GALNT13, HELQ, RBM26, ZNF638, NRK, MAP4, PGM1, ZNF679, NPBWR1, OR10Z1, SRPRA, SEC23A, TGFBR3, C2orf42, TDRD9, AKAP11, ACAT2, LARGE1, OR6N2, ADCYAP1, N4BP1, PLXNB2, PRRC2B, SPTBN2, REL, TSSK2, A1CF, ADGRL3, TRIM13, NEXMIF, SEMA6C, RNF180, AQP6, WAPL, PPP1R26, ROBO2, TMEM106C, CALCOCO2, F10, KIF9, SCN11A, FKBP4, BACH2, TTC17, RNPS1, OVCH1, SLCO6A1, NHSL2, CPAMD8, EFCAB5, MCF2L, SAA2, EXPH5, TUBA4A, CDC20, DEPDC5, CPS1, SH3PXD2B, LZTS1, KMT2C, CRYGD, WDFY4, TPRX1, FASN, CMBL, TNFSF14, NLRP8, LCTL, HPD, XIRP1, ZNF212, WDFY3, ARMCX2, TCF7L2, TRPV6, ADNP, RPS6KC1, TANGO6, ZNF646, CCDC180, ZNF497, ALMS1, CCR1, SLITRK5, RGL2, FOXP3, ZAN, DAGLA, NCKAP1L, NSA2, TSHZ3, SOX7, NXPE4, HADHB, IQCE, SLC17A9, CDCP1, FAT4, GPR18, XRRA1, TAF1L, OXSM, PREX2, STRADB, MPO, TDO2, ARHGAP35, CRIPTO, ZIC3, VPS9D1, ZMYM3, FLG, PARD6A, BPI, DEGS1, PAK3, APOL1, PKIA, OR1A2, MAD1L1, MROH9, BICD2, ASIC2, ADAD1, PARVB, ACOXL, GABRA5, NAT8, SSTR3, TARS3, ABCG2, FCRL3, FAM47B, DHRS7C, ADARB2, OR2M2, WASHC5, BRCA2, ANK1, CSTF2T, ARMCX5, AFAP1, RYR2, LRFN4, CUBN, TEX14, TMEM198, MIB1, PRDM6, PYHIN1, NTNG1, ZNF304, CDHR2, LILRA4, KLHL3, ACBD5, ADGRV1, PPM1B, SPRR1B, NELL2, ARHGEF19, ESRRG, TESK2, IGHMBP2, FAM107B, OR8J1, STARD8, GRB14, NUMA1, MPEG1, RHBDD1, ITGAE, STRIP2, AFF2, STON1-GTF2A1L, IL17A, RPL27, ZFAT, SLC5A3, CIBAR1, WDR35, TBC1D3B, VEGFC, WDSUB1, NOB1, ZNF585A, PAPOLB, NOP2, AHRR, RNF122, PCSK1, NAA25, KIF1A, SLC13A3, FAT1, OGDHL, CRHR2, PCDHB3, TIMMDC1, CCKAR, AGPAT4, ZXDA, CRHR1, CREM, ZFR, TANC2, ARMC1, CCDC158, MED12L, MYOZ1, ASNSD1, ZNF215, SLITRK1, DOP1A, THSD7B, TMC3, PKP2, PTCD2, ADGRG4, RNPC3, ALPK1, OTOP1, FZD9, GRIA1, SLFN13, AR, TJAP1, PHTF1, CLCN5, CCNT2, ZNF804B, RTL5, MUC4, DMBT1, PKLR, TRIM7, DAG1, ZFP37, USP5, A2M, DNAL1, OR2T27, SETD4, MYO3A, PATJ, BPTF, CDADC1, FBN1, RASEF, NEK3, DISP3, NUP58, SLC6A3, PDE1C, CHORDC1, AEBP1, SCN10A, CLDN18, PRPF40B, DNAAF4, DAPK3, DNAH5, HTR3E, GPBP1L1, CNMD, MXRA5, DMRTC2, ZFPM2, ANKRD26, RPL13A, TGFBR1, FAAH2, CASP8AP2, GPC6, KIAA0319, C14orf93, KIR3DL3, XPO6, C21orf91, SFRP1, TRAPPC8, RFPL3, FBN3, SLCO1C1, ETS1, PEG10, PRG4, TDRP, TNKS2, PLCD4, CNOT10, KCNK16, KCNK17, ZNF324, PNLIP, CPED1, CRAT, SSC4D, POPDC1, ZNF99, BHMT2, CEP170, SRRM3, COPB1, AGGF1, RND3, DZANK1, FBXW10, CCDC146, NAV2, GALNTL5, PTPN20, TRIM42, ZNF335, IL31RA, FBXW12, VWCE, TRIM43, HAP1, MTA2, PLXNA2, KIAA1671, STAC, CACNA1F, GXYLT1, ADAMDEC1, MAN2C1, DCLK2, SLC29A4, AKAP3, KRT19, HSFX2, SETX, UBXN8, SPIN3, FGA, ATP2B3, CERS3, WDR24, CFHR1, ACSM3, MYH4, STC1, ZNF875, HEXB, HK2, LARGE2, ZNF543, DRAM2, TET3, SHOX2, IL36R, ABCC10, MTCL2, ZNF483, UBASH3B, C12orf42, KCNH1, PCDHGC4, PCDH19, CNGA2, GON4L, ZNF16, NRG3, BTBD10, KCNV1, NHSL3, PAPPA2, HDC, NKX6-2, TFAP2C, PPM1N, CTSD, GALNT7, PCDHGB7, DOCK9, TULP4, TUBA3C, CHAMP1, RNF19B, GIMAP2, SPATA6, HTRA3, HRH2, OPN1SW, DMD, ZC3HAV1, AFAP1L1, AURKC, OAS1, PTPRD, LRRC37A3, SMAD2, TNRC6A, WRN, NT5C2, CACNA1E, SLC44A5, TRAT1, SNX31, TIAM1, DPYSL2, RASSF2, UBE2A, ANP32D, LINGO4, B3GALNT2, DCLK1, ASTN2, C16orf86, POLA1, EMG1, GDF6, OBSL1, KIAA0408, TIE1, OR4D6, SCN2A, PYGL, PXDN, IAPP, MYH7B, ZNF594, WDR36, ERP27, LAMA5, TLR3, CATSPERG, ULK2, SDC3, PTPN12, MKI67, DIDO1, CYP4Z1, NOC2L, UVRAG, HS3ST2, WNK3, ZW10, THUMPD2, MTUS1, CCR3, DVL1, PPM1K, CD207, ATP6V0A2, CCT8L2, TAAR5, CYP27C1, OR10A2, DENND2C, SPTA1, NAV1, CDH22, PCLO, CAPSL, PTPRH, MMP11, HIP1R, RNF213, HCN1, ECM2, AHCTF1, IQCK, CR1, SLF1, CCL4, HSPA6, ZNF282, HNRNPH2, MED12, PAM, TUT4, EXT1, YY1AP1, ELMO2, TSBP1, PHF21B, KCNJ2, ELF3, ATP8B4, MYCBP2, ATMIN, TGS1, COPS6, RNF212, TRAIP, EDA, AGBL1, CRB1, RECK, ZIC2, IKZF1, ZZEF1, SLAMF8, ASMTL, RUNX1T1, DOCK3, MEN1, NT5DC4, NLRP4, SEMA3E, ZNF407, SNX25, SLFN12L, UBR4, MUC5B, CHML, CRISPLD1, SHMT1, CCKBR, CYP2A7, POTEB3, NLRP5, PRL, PTPRN, FHL5, STK32B, AKR1E2, OR2L13, EMILIN1, SGO2, KAZN, NLRP14, TENM1, ZNF148, NEBL, PGLS, PGS1, YTHDF2, SYNPO2, KIF11, MACF1, DDX28, SSTR4, ZNF836, MYPN, MAP3K13, STK40, BAZ1B, HPGDS, ZMYND12, RNF133, GPNMB, HERPUD2, USP11, MAN2B1, FKBP6, ZNF568, ST6GAL1, RBMXL3, ZNF630, ZNF266, GRHL1, TADA2A, RAB6C, NSD3, EXO1, KCNA10, PDE5A, POLN, TLN2, KIF26B, B4GALNT4, EXOSC4, PSD, EXOSC8, ZNF862, SPAG16, RTP3, PPL, PCDHGA2, LMNA, POU5F1, SLFN12, GLRB, PRDM2, MAGI1, EXD3, VPS51, CPNE4, EPHA4, ABCB10, SCRIB, ATP7A, NSUN3, SEMG2, ADAMTS9, MDH1B, RHOT1, CTCF, MPZL3, CDH8, ZNF85, TFF2, SOX6, OR9G1, STS, GGT5, OR1K1, TAS2R8, ARFGEF3, GPATCH2, DHX38, KIAA1755, CNTN1, ANKMY1, SERPINA6, ZNF479, KDM2B, KRT38, RPS6KA1, CYGB, LHPP, SLC15A4, FRYL, CTNND2, DDX24, HDHD5, IMPA2, ODF2, MAP2K3, DSEL, AZGP1, SYNM, HECW2, HAVCR1, KMT2E, PC, GAS2L2, PUM1, MAGIX, DISP1, DRD3, TLE4, PDE6D, DIS3L, MAMSTR, HSPA12A, RUVBL2, MBTPS2, GTF2H1, MFSD1, MFSD6, UBXN11, CACNA2D3, CAPG, KIFC3, TMEFF1, UNC5C, GPR101, TLL1, BMS1, TRPM6, ADAMTS6, ABCC2, PEDS1, MSRB3, IPO9, RADIL, PCDHAC1, OSGEP, ABL1, NMT2, ITIH6, DACH2, CADPS2, INTU, STK33, KLHL31, CAMTA1, SCN7A, FAM47C, MAP1A, PYROXD1, LRP4, OR5D18, NTN1, YBX3, SLC22A6, CRYL1, CD83, MTR, LRFN5, ADGB, NBEA, ZNF90, GLI3, CSMD3, CLEC16A, STIL, OXSR1, TAB3, LRRC36, EMD, ZNF138, NFKB1, KCNJ6, MAP4K3, CCDC106, OR10G8, SLC5A8, C6, ANKRD54, UTP23, PRRT4, MMP2, KCNC2, RYR1, TENM2, PRMT8, SDK1, NPAS3, COG8, RAPGEF1, EPHA7, ACO1, PRB1, PGK2, LIFR, OR8K5, CDH23, UPF1, SPATA31D1, ARMH4, FOXK1, KRTAP24-1, PHACTR3, RASAL2, C7orf33, SMG7, GSK3B, LILRB1, ARHGAP22, NELL1, ERICH3, SLC9A9, PZP, CLEC2B, TRPM2, BIRC6, IFNA6, PRXL2A, NBEAL2, DTYMK, KLRC4, TBX3, MID1, ZNF195, DNAJC4, PLG, ACADM, UBE4B, NPTX2, FBXO40, PTCHD4, DOCK10, ZIM3, MUCL1, ARPC4, LRP8, CAMKK1, KLF6, EEF1A1, UBR3, ENPP4, WDR27, ZFYVE26, GOLGA4, CNTNAP4, CCDC91, PTPN5, TRAPPC2L, FFAR3, CTPS2, FBXO31, RHOH, PNLDC1, ATP8B2, PCYT1A, LCA5, SEMA6B, HECTD4, MRTFA, ARHGEF9, TMEM25, MPP4, NYAP1, ZBTB8A, RNF34, ZDHHC19, IGSF21, TM7SF2, MBNL2, SLC7A3, EIF4A2, LRRIQ1, PRKAR1A, FAM167A, DNAH9, DYNC1H1, CDHR4, ACTL9, DYNC1I1, RPS26, KRTAP4-9, DHTKD1, VWA5B1, DIP2C, SMC1A, SLC27A5, NEDD9, NCDN, ANK2, ZNF705A, BEST2, GRIK1, COX18, TET2, NCR1, ADAMTS15, ADAM29, FAM221B, CDK15, DPF2, HLA-DQA1, NLGN3, TNPO1, KCNQ5, SPAG6, YTHDF3, YTHDF1, ALYREF, NKG7, MCM7, CD163L1, L3MBTL4, MYCBPAP, EML6, ZC3H18, TBP, ARHGAP25, CCDC78, KIF22, RNF168, SPATA31A6, ICE1, GKAP1, HERC1, TRAPPC9, ZC3H12B, PWWP3B, LIMK1, DPP10, RET, UGT2A3, ZC3H12A, TAS2R9, OTUD7A, PCDHGA7, RBM42, COL6A5, VWDE, ASPH, COLGALT2, PBRM1, POU3F4, VPS13B, FBXO47, PHF20L1, OR4C12, PDZD2, KDM3B, CWF19L2, NOTCH2, MAGEE2, FSD1L, CLCA2, ZNF808, SPATA31A1, EBF1, MPHOSPH9, PHIP, SYT7, ASB16, CBX1, ABCB5, PITPNM2, GDAP1L1, KLRC2, PITRM1, CSPG5, TPK1, MAGEB18, MR1, SLC6A14, STXBP4, ING1, ATP6V0A4, FN1, TGIF2LX, PCDHB9, ERAP1, RTL1, CNTNAP5, VAX2, SLC30A5, COG5, CSMD2, CEP250, FAM135A, MAGEL2, H2BC13, ZNF277, KRIT1, MARK1, ABCA9, NKX3-2, BLMH, RFTN2, ZNF208, EXTL3, SCAPER, SPANXB1, PHF1, SPINK2, UGT2B7, CAMSAP2, PIK3CG, TEX11, SLC8A3, DNAJC6, ZDHHC9, FBXL7, CLEC2L, KIAA0586, PLCH1, SAMD9, B4GALNT3, PARP11, SHROOM2, SLC37A2, ABCC9, SOCS5, ITPR1, CAPRIN2, C4BPA, RIPOR3, PHKA2, LGALS13, MSH4, NOG, IP6K3, IFNL2, PCDH17, KCP, SLC25A13, GPX3, C16orf96, LSM14A, ZNF658, MIS18BP1, GJD2, DNPEP, SNX2, FSHB, OR2A7, ADAMTS12, ABCA13, CSNK1A1L, TRPC4, CPE, SSH2, MAGEB6, ATP10A, SCAND3, OLFML1, WWC2, TMTC1, TACC2, PGBD5, ZBTB35, PRKD1, QSER1, TRO, SMTNL1, MTMR1, FAM110B, LILRA2, ZNF217, GIGYF2, ARHGAP29, MAGEA11, SLC6A5, TBCA, SECISBP2L, PON3, DNAH10, ATP9B, CFAP44, GPR174, SYVN1, C10orf71, MVK, TTLL6, LRBA, LRP1B, ARHGAP36, KRT34, OR52N5, KCTD10, SPATA17, PCDHGB2, ZNF287, CDSN, PAPOLG, CRMP1, ACOT13, NWD1, DYNC2H1, EVA1A, HCFC1, YARS1, THBS1, NOAZFP, KCNN4, KRT6A, PARD3B, MYH1, CSDC2, TMEM106A, RFPL4A, NYAP2, CALD1, CNKSR2, NEU3, C3AR1, ST6GAL2, ATG9B, EPS8L3, ENC1, MYLK3, ZDHHC13, IVNS1ABP, CLSTN2, DNAH7, ATAD2B, PROM1, ALX4, KIAA1328, PRSS3, SH3RF1, PTPN13, ERAP2, MICB, SCTR, SH2B1, PABPN1L, TENM4, HK3, AXIN2, ZNF382, CLEC9A, WBP2NL, LYPD6B, TGOLN2, TBX6, PPP1R16B, ZZZ3, TFEB, DNAJC16, H3-4, ADAMTS4, TBL2, HIVEP2, NCEH1, EMC8, ZNF260, PRDM5, ZNF286A, ITGB6, RAPGEF6, MRM2, EPHA5, TPO, TPP2, OR5T3, PGK1, CELSR2, LGR5, RIMS1, PLCL1, GABBR2, ROBO3, HMGXB3, VCAN, VPS33A, TRERF1, LRRC49, GPR137, HUWE1, ERLEC1, TMPRSS11E, NOS1, ABCA8, SPTAN1, RASGEF1B, UBQLN4, IRX1, MAGEC1, CBR4, ARHGEF3, RGS9, FBXO7, ALG5, GLI2, DENND3, PARPBP, FAM184A, HSD3B1, ZNF354A, RANBP2, CD163, ZNF391, SEC24B, BTNL2, SRP68, CLRN2, TAF9B, NPAT, EPN1, TBC1D8B, SLC14A1, SNAPC2, PDZD4, TIMD4, IKZF3, SASS6, PPP1R12B, PI4K2B, QRICH1, STAP1, ADAM17, SLC4A11, DOCK4, ACVR1, ZSCAN5B, ZNF644, INHBA, GPR37, SPINK5, PKN1, FMO3, UBE3A, ARHGAP30, PDPR, ANKRD30B, PRRC2C, USP34, OR56A4, RPAP1, KCNA2, LARP4B, SPTBN1, PHF14, AUTS2, BEST4, PTP4A3, SPEF2, OR3A3, PAWR, LCMT2, KIF3B, TMEM43, OR4C15, OR51I1, CLINT1, PEG3, SETMAR, SNX29, NEO1, TRPC7, GNG3, AKR1C3, SP5, SH2B2, FLT3, SAXO1, VARS1, HSD17B2, HOXC10, PTPN4, NOP14, RUFY2, MFSD12, TOPBP1, ARSI, JPH3, NEDD4, CTNNBL1, TTN, OSBPL1A, SOX9, AKAP13, NEK5, GATAD2B, AP3B2, SIX1, RDX, MROH8, HSPA4, TRRAP, ZFP28, BRWD1, NCKAP5, ERBB4, RASGRP1, LCE1F, EHBP1L1, CPQ, POTEF, SBSN, ABCE1, SLC16A5, LRRC19, CWH43, ACTR1A, CENATAC, CHAC2, MKRN3, ZNF493, SLC40A1, PDYN, CRACD, EIF2AK4, LATS1, PPP1CB, ADRB3, SLC15A2, LRGUK, CCDC71, OR2AG2, PKN3, NEU2, CASZ1, OTOP3, ENAM, SMARCD1, ZNF432, KRT73, WSCD2, FAM120A, MAP4K1, LRCH1, PARP8, TECPR1, DENND5A, RASSF10, ZNF385D, IPO13, CDC14A, WDR70, HIP1, USP39, BDKRB2, ZNF513, TRIM41, DHX29, VLDLR, F5, AHI1, DNAH12, PAK1IP1, BRCC3, SEMA6A, HECW1, PUS10, MAP7, BMAL1, WDR88, TRAPPC14, TRPC3, CSNK2A3, ZNF577, GTSF1, EXOC7, EHMT2, OR6C74, EXOSC9, CILP, UBE2K, TECTA, DAW1, KYNU, FMN2, OR52A5, MAST4, SFMBT2, CBLN1, OR1C1, MEGF10, AK9, CAV3, CNTNAP1, ESR1, SYDE1, PIK3CA, RMI1, NPHP4, IRGM, NUP210L, ZNF395, ZNF154, TM9SF4, LRRC8A, NGB, SORCS2, PKNOX2, PNCK, OR5M9, GRM3, PKDREJ, STX18, GPR37L1, SLC13A4, TBX20, FANCI, ZFP36L2, COL1A2, LRRC52, COPG2, SPMAP2, NAV3, COL7A1, TGM2, LYPLAL1, PCDHGA8, IRF3, FHIP1B, KCTD21, ABCC5, CCDC81, NRIP1, SMARCAL1, COG6, SETD2, SLFN5, OR52D1, EDAR, HEATR5B, AXIN1, CYP2A6, C1orf226, BRD4, THBD, ZNF563, OTUD7B, MICAL2, KRTAP4-5, ADH5, ABCB1, CDK8, CLRN1, KCNB1, DLK2, SEMA6D, KYAT3, ASPHD2, PLXND1, ASXL3, FUT8, CSPP1, ZNF420, WIZ, ACP7, CASKIN2, TP53I3, EML2, MITF, LRRC25, RSPO2, TRMT2A, ZNF474, RGL3, JMJD1C, ZNF569, SMAD5, RRP8, PCDHB5, BRDT, MSTO1, IGSF9B, BCL9, TECRL, OR52W1, LBHD1, PLEKHG4B, MAPT, SLC4A3, ZEB2, H2BC26, ZNF704, TP53, RAD54L2, LHX4, RAD51AP2, GFM2, SLIT2, THAP3, DNMBP, NEK8, RTL4, UBB, DDOST, FSHR, RNF7, ALDH3A2, ANO4, PTPRT, PXDNL, ALDOC, CHDH, PRKDC, STXBP2, ATF7IP, P4HA3, DAAM1, LRRFIP2, NLRP1, LAMB1, ZNF839, IFI27L2, NLRP7, CCER1, INTS4, RTL3, PCDH18, F3, POF1B, TEX15, PFKFB3, DNAH3, ZNF200, EXOC6B, ADCYAP1R1, TRIML2, ACSBG1, ZNF684, ST6GALNAC1, BCL11A, ACTRT1, CSPG4, OAS2, SLC16A7, NAALADL2, FRMPD1, COL24A1, HSPD1, POLR2K, PTCHD1, IRS4, ACHE, TOE1, ACSS3, MSH6, MCF2, PNLIPRP3, ZNF737, SRCAP, ERBB2, PKHD1, OR1G1, HNRNPAB, FOXN3, P2RX7, PIP5K1A, NEB, CNTN4, KLHL4, MACROH2A2, SAFB, KIF2C, C19orf18, ADCY1, CARF, NVL, EDNRB, CCDC88A, PCNT, NPAP1, TARBP1, BLTP3B, ALOX12B, MARF1, STAG1, MATN3, VWA3A, NRXN1, NCKAP1, BICRA, CLDN8, NLGN4X, RERE, VWA3B, HAS3, H2AC15, KRT76, UNC13C, MED1, ANKS1A, CDK5, PSG1, RTL8B, BCL9L, ZFHX4, HJURP, NID2, KRTAP9-2, ATN1, NCAM1, ITGA4, CARD11, ASH1L, ATP6V1H, COL9A1, SPATA31E1, SPATC1L, MYH6, POGLUT2, SKAP2, MYO6, PUS7L, FBN2, ITGA8, ATR, VWA8, EPC2, IL1RN, PEAR1, KRTAP5-7, DPH2, CENPU, LRTM3, NCAM2, ZNF830, PTRHD1, MICAL3, KLF5, COL22A1, SMARCD3, IGSF10, GLDC, ACVR2B, PRRC2A, OR10T2, RESF1, NBAS, PTGIS, GPAT2, ZNF83, FADS2, CEP290, TXNRD2, LRRC7, BEX1, MGA, AHNAK2, ZNF605, FGF13, PCDH10, KCNQ3, ZGPAT, SNX13, NPTN, PEX2, DLGAP3, HABP2, KDM4C, CAPN15, ST8SIA2, MAG, SIM1, TNRC6C, TLX1, MAP3K21, SEMA3F, DMXL2, CCDC150, SMARCA4, SDC2, HDAC3, POLR2B, ERMP1, TTLL12, SLC38A1, CASR, CMYA5, SCN9A, CACNA1B, PRUNE2, SLX4, CYFIP2, BPIFB2, PHC3, NTSR1, EPHA6, ANKRD44, SHROOM4, PCDHB16, GABRG1, SNRPB, ZPBP, MBD1, PRKAR2A, PCDHGB3, ZNF780A, MERTK, DNM2, MDFIC, MAP7D3, ADAM9, PLEKHA7, LPA, TTK, NUP88, POLR1A, PTPRZ1, LAMA4, PRSS23, HUNK, DNAI1, SLC7A14, NCAN, FAM114A1, BNC1, NTNG2, NALCN, GUCA2B, POSTN, ADAM12, UNC45A, BCOR, SSH1, PBK, KIRREL2, MON2, ODAPH, COL5A2, NEK10, SON, IGSF8, OR6M1, PLPPR4, COBLL1, DAAM2, DEFB106B, POTEG, GNE, ATRNL1, ZP4, TRPV3, SLC8A2, DNM1, CNOT1, STAT1, FIBCD1, RHBDL3, MUC16, AKAP7, IPO11, MGLL, THSD7A, IGSF1, OR6C2, NPY, MORC1, SNTG1, SV2A, CHST4, PCDHB13, KCNB2, ADGRG5, NANS, PCDHGA3, ST18, SLC2A1, GLO1, FPR1, AMER1, MTA3, ACRBP, NCK2, OBSCN, CATSPERB, GUF1, RBM33, ARIH1, PCED1B, FUT3, ARAP3, FKBP7, ZNF12, PCSK6, LRRC31, SIGLEC1, AMY2A, NCOA2, RBM34, PLCG1, WEE2, LTBP1, RAB3GAP1, AASDH, SLC26A8, MIOS, TMEM8B, ARHGAP5, ARFGEF1, USP37, PADI2, CABYR, PIGM, EVC, KRT24, KAT2A, WDR87, AP1M1, PDE4DIP, RNF150, MAP2, GRAMD1A, CCDC3, CAT, CPSF1, RIN2, ZNF680, RANBP17, TERF1, PCDHA6, HACE1, ABCA1, NXPH1, LSG1, CNTNAP2, PAFAH2, SORBS1, SAP30BP, NLRC3, FBXW7, RSPH4A, OSTC, KLHL42, SUCO, PLA2G4C, CEP72, DIAPH3, RP1, ZNF831, GJA8, MAML2, ST8SIA6, VSTM2A, SLC25A2, POTEE, CHD8, SOX5, CCSER2, HMMR, VBP1, ZNF546, IRAG1, POLR2A, ELAC2, VSIG10L, FAM135B, IL17RD, POLR1B, SEZ6L2, TBC1D10C, DRC7, OR52N2, STON2, IL1RAP, CREB3, ZHX2, RSPO1, TAF6L, ULK4, NRXN2, GPR55, MYO10, SIGLEC6, BOP1, CWC15, XKR9, ODAM, DMP1, USP10, PAPPA, VWF, DYSF, TAS2R16, APOB, ZNF224, PCDHB8, AICDA, SHPRH, KCNJ4, CCDC42, FLT4, DDX43, TEX2, HS3ST3B1, VAMP3, RASA3, PCDHGB6, CENPF, IFI44L, NSD1, IREB2, TRPM5, OR9Q1, NGEF, NUGGC, SH3GL3, CYP11A1, ITM2C, FER, SYNE2, GOLGA6A, MBD5, OR7E24, MATK, CLSPN, CARD14, POLR3E, SDHA, GPR139, RAB3C, PCDHGA4, ZFYVE9, ACVRL1, KIF20B, CMTR2, MUC17, FAM199X, BPIFA3, CPXM2, CDH12, RAB34, CLPS, ZSCAN20, SMARCA5, TBXAS1, MAGEC3, KIF24, FSIP2, KIAA1549L, VIRMA, RRAS2, FCGBP, CRNKL1, OR4D11, UNC80, DGCR2, ARHGEF28, MROH7, ABCA7, AWAT2, FLRT3, SRRM2, NTN4, GRM1, SLC2A3, ABLIM1, ZNF23, H3C4, ZNF487, CD1E, NOM1, FAM171B, ADCY7, STX19, ASXL1, NFIB, OR51B2, SFXN1, MTRES1, ZNF667, CCDC154, PHKB, MYO5C, KIF2B, CHIT1, EVA1C, ZKSCAN3, TLR1, ZNF692, OR10A3, C3orf38, NFATC3, PPM1F, PRAMEF5, ITPRID2, PTPRC, FSCN3, FCER2, GREM1, ANOS1, ANAPC7, ZNF711, NDST3, ANAPC1, SORCS3, SPTB, CACNA1G, TBX1, YLPM1, RFC5, TUBB3, CHTF18, N4BP2L1, ANKFY1, DIS3, KMO, ANXA7, SALL3, NIF3L1, DCHS2, LEPR, TG, ZNF773, DCAF4L2, SLC9C1, CFAP74, USP19, HFM1, SENP5, MAGEA6, H2AC8, MYO15A, CCDC92, U2AF1L4, NR0B1, MLH1, ENOSF1, PKD1L1, HGH1, AKAP8L, GPC5, ZNF689, NKD1, SPATA19, RTF1, KCNT1, AKAP6, YPEL1, ADAMTS16, TCAF2, LUC7L, S1PR2, IGFN1, TMPO, MCM10, NPR1, PCIF1, VAV3, ZNF615, KRT80, TESPA1, CALB2, ERC2, GC, OR2A1, MGAT4C, WNT6, CACNA2D4, PLB1, SNX9, MAB21L1, JMJD7-PLA2G4B, TEKT5, GNG11, DSCAM, BCLAF1, CACNG7, ZNF556, STRA6, CNPPD1, GRIA4, EGFLAM, GALNT14, CFHR5, POLK, PIGS, TNRC6B, CBLB, PTPRQ, TMEM132D, CNBD1, NUP155, CPB1, FMO2, MAP3K11, ZNF396, CSDE1, OR2M5, FER1L6, ARID2, HYCC2, AGAP3, PABPN1, CLEC18B, TNC, PCDHB7, EFR3B, UTRN, HCAR2, OPN5, C1orf94, MYLK, TMEM200C, PVR, PDCD1LG2, OLFM1, LIG3, GRIK3, LVRN, PCDHA13, PTCH2, DCAF10, LRP2, CHGB, SLCO1A2, HECTD2, OR5V1, FERMT1, BLK, FBF1, CEP350, SLC39A2, LRRC41, MRAP2, KALRN, PI15, MAP3K9, HSPB8, CACNA1A, GLI1, NIFK, ROBO4, PRKAB1, CHD1, OR8K1, SMARCA1, ERCC6L, TASOR2, ACP3, SLC35B3, UBE2C, SLITRK3, EIF4G2, MLLT10, GAS2L3, MAMDC2, ZNF451, PCDHB4, GOLGA7B, CHST2, GUCY1A2, OR4A15, PISD, ASIC4, CSGALNACT1, CACNB3, HTR3A, PHF20, SAMSN1, MPP1, CIB3, CSTF3, CEP164, FANCM, C2CD2, BLTP1, DNM3, SORCS1, WWOX, SYS1, NPC1L1, DMXL1, PCDH9, CRACR2A, RNASE3, TSPEAR, CD44, ZNF716, ZNF469, MTMR3, SGCG, PMPCB, ZNF517, RETREG3, LARS1, ZMYND8, FRY, MCMDC2, ZNF528, TAF4, GRK4, CFAP54, CTNNA2, DNAH17, POP1, SPATA31A3, ZNF518A, DCAF13, COLGALT1, TNNI3, ZNF488, ITIH1, FERRY3, CHGA, TAS2R30, KLHL8, CPT1A, FAT3, CACNA2D2, OTUD4, PYCARD, LIG4, FMNL2, DNAH2, WDR91, UBR7, ABI3BP, AHSG, SCN5A, TSHZ2, AMN, FZD10, SLC18B1, SLC27A6, COL6A3, ASB11, SLC2A10, ADGRB1, HRNR, DNAH11, TMX3, SERPING1, FAM194C, COL6A1, TLR9, TRIM39, PCDH11X, TMEM74, OR10A6, SPMIP9, INTS6L, PROM2, WSCD1, WDHD1, ELP2, SCARA5, SLC1A6, TNR, ADAMTS20, LCMT1, CDYL, ELOC, ANKRD52, LILRA1, MIA2, COP1, KLHL9, SUZ12, NGFR, WDR64, PKN2, KCNS2

Column: 41416_2021_1470_MOESM2_ESM.xls-Gene_list_of_mRNA-mRNA
Caption: Dataset 1
Genes (281): DNAAF3, IQSEC3, SOSTDC1, SALL4, SCG3, BTLA, TUBB2B, SYT12, EBF3, GBA3, CD22, MEP1B, DUSP4, FSD1, INSM1, ATP1A3, HOXD11, KCNH6, NOS2, FNDC5, ZG16, CR1, FCMR, SCN2A, SSTR2, TMEM229A, ITGAL, TFF2, PYHIN1, C19orf38, FXYD2, ZNF662, RAB39B, ADGRB2, TFAP2B, CARMIL2, RUNDC3A, TPH1, TMEM151A, HPCA, CXCR5, UNC5A, CHIT1, SRRM3, PTPRC, EDN1, RIPOR2, TAL1, AKR1C1, HLA-DPA1, CACNA1B, MMP25, SLC7A4, HP, CALCB, CDK5R2, MGAM, GLYATL2, SHISA6, ZNF813, CYP4X1, SEZ6, SULT1E1, MARCHF4, SLC29A4, BSN, BST2, HLA-DRB5, HBA2, SEMG1, IL18RAP, SCN5A, LRRC4B, C20orf204, KCNK3, ORM1, MUC6, CITED1, PLK2, SIRPG, HOXD10, CLDN18, MRC1, APOL1, TMEM145, C8G, AQP5, ONECUT2, ADAMTS8, ZNF831, NLRP6, HLA-DOA, ADGRG6, KIF1A, VENTX, ZNF528, IGLON5, C17orf78, ADGRG2, MAP4K1, CD37, NPTX1, ITK, ENPP2, UNC13A, HDAC9, CD69, TNFSF8, PPP1R16B, SFTPA2, CD274, MS4A1, AIM2, BACH2, PTGS2, CCR7, RPRM, NR1H4, NEUROD1, DMBT1, TBX3, MIA2, HLA-DPB1, REG1B, CLSTN2, BIRC3, SLC7A9, EMX1, FCRL3, PCSK2, ELAVL2, SFTPB, EPHB6, MEFV, RGS4, CXCR1, EEF1A2, XDH, SIX2, PRAC1, PIWIL1, POU2AF1, TTYH1, HOXC6, TMEM59L, SERPINB7, FPR2, CRLF1, MAP2, CHGA, C2CD4C, KNDC1, THSD7B, SLC26A4, IKZF1, PDCD1, MYCN, PLA2G2D, APOL4, CD19, VWA5B2, VNN1, XKR6, PRDM8, LIN7A, SVOP, S100A8, PLAAT4, CHGB, KLRK1, RASGRP4, SYT5, CIDEC, ELOVL2, CSF3R, SPTBN4, CXCL13, PAX4, XAGE1B, B3GNT4, CPT1C, SAA1, PLAG1, IL7R, FCER2, SFTPA1, IL17RD, RAB27B, ELFN2, TRIM7, KLRD1, CCL14, TIGIT, SLC14A1, HLA-DRA, TCL1A, NXPH4, HOXB13, SFTPC, ZNF610, SLC2A5, HLA-DMA, TRIB2, GDF10, ANPEP, SBSPON, CTSW, WNT7B, CD52, CTNNA2, MAGEE1, NMUR2, ADGRG3, VNN2, ST6GAL2, ZBED2, SELL, VGF, SRL, TESPA1, FBXO17, ZNF285, RIMS2, FCRLA, GABRP, HLA-DMB, RASGRP2, REG1A, GZMA, CXCR2, MYH7B, GRIN3A, STEAP4, TXK, HOXD9, TAC1, NALF1, SAA2, INSC, CYP3A4, FPR1, PLCB4, PRKCB, SLC6A15, CD3E, GFRA3, TLL1, TRPV6, DHRS2, COXFA4L2, SYNGR4, APLP1, CD79B, HLA-DRB1, SP140, SNPH, NELL2, TNNT1, NNAT, DPP4, IRAG2, DRD2, KCNQ2, CIITA, ULBP2, SNAP25, CHRNB2, PRG4, JHY, GRAMD1B, DNER, NEK5, TNFRSF6B, LYVE1, GNLY, CAMK2N2, GPR171, STMN2, TLR8, PTPRN, FCN1
